Paper: PMC12574453
Gene lists read by software from the paper's tables and supplementary files (Rummagene). Names were converted to human gene symbols, whatever the organism studied; row order is not kept.

Column: DataSheet2.docx-0-Genes
Genes (5): DCN GAPDH SCX SOX9 TNMD
